Paper: PMC12178113
Source: Rummagene, which extracts columns of genes from supplementary tables. Genes are given as human symbols even where the study used another organism, and not in the table's order.

Column: Cytojournal-22-53.nxml-Table_1-Gene
Genes (12): IL17A, IL4, GAPDH, IL6, RGS2, MT-CO2, IFNG, TLR3, TLR7, TLR9, IL10, CCL2
